Paper: PMC12657396
Gene lists read by software from the paper's tables and supplementary files (Rummagene). Names were converted to human gene symbols, whatever the organism studied; row order is not kept.

Column: Table_1.xls-N-Glycosylation_Gene_List-Gene_Symbol
Genes (108): ACP2 ADAMTS9 ADCY8 ADPRH ADPRHL1 ADPRS ALG1 ALG10 ALG10B ALG11 ALG12 ALG13 ALG14 ALG2 ALG3 ALG5 ALG6 ALG8 ALG9 ARSG B4GALT1 BSG CD46 CNIH1 CSF1 CTSA CXCR4 DAD1 DDOST DKKL1 DNPH1 DOLPP1 DPAGT1 DPM1 DPM2 DPM3 ENPP3 EPCIP F11 F7 GANAB GLB1 GLIPR1L1 GLMP KCNH3 KITLG KRTCAP2 LCAT LOXL2 MAGT1 MAN1A1 MAN1A2 MAN1B1 MAN1C1 MAN2A1 MAN2A2 MANEA MGAT2 MGAT5 MICA MLEC MOGS MPDU1 MPZL1 NEIL1 NEIL2 NEIL3 NEU1 NOX4 NTRK1 OLR1 ORAI1 OST4 OSTC PDCD1 PGLYRP1 PIGR PKD1 PLA2G15 PLPP1 PRKCSH PRND PROC RFT1 RPN1 RPN2 RSPO1 SCNN1B SERP1 SERP2 SLC26A8 SLC28A1 SLC30A1 SLC39A14 SLC39A8 SLC3A2 SLC44A4 SRD5A3 STT3A STT3B SV2C TLR4 TMEM258 TMEM59 TMEM59L TRPV2 TUSC3 UNG

Column: Table_1.xls-TMEM59-TFs-Transcription_factor
Genes (311): AHDC1 AR ARID2 ARID4B ARID5B ARRB1 ASXL1 ATF1 ATF2 BACC1 BCL11A BCL11B BCL6 BRD1 BRD2 BRD3 BRD4 BRD9 CASZ1 CBFB CDK7 CEBPA CEBPB CGGBP1 CHD4 CHRM2 CREB5 CREBBP CTBP2 CTCF CTCFL CUX1 DEAF1 DNMT3A DRAP1 DUX4 E2F1 E2F4 E2F6 E2F8 EBF1 EGR1 EGR2 EGR3 ELF1 ELF4 ELK1 ELK4 EOMES EP300 ERCC2 ERCC3 ERG ESR1 ESRRA ETS1 ETV1 ETV4 ETV5 FGFR1 FIP1L1 FLI1 FOXA1 FOXA2 FOXA3 FOXF1 FOXJ3 FOXK1 FOXK2 FOXO1 FOXP1 FOXP2 FOXP4 GABPA GABPB1 GATA1 GATA2 GATA3 GATA4 GATA6 GFI1 GLIS1 GMEB1 GMEB2 GRHL2 GRHL3 GTF2B GTF2F1 HAND2 HDAC1 HDAC2 HDAC3 HEY1 HHEX HMBOX1 HMG20A HMGXB4 HNF1A HNF1B HNF4A HNRNPH1 HOMEZ HOXA4 HOXB13 HOXC9 IKZF1 IKZF3 IKZF5 INO80 IRF1 JMJD1C KAT5 KAT7 KAT8 KDM1A KDM2B KDM3B KDM6A KLF1 KLF11 KLF16 KLF4 KLF5 KMT2A KMT2B LDB1 LMNB1 LMO2 LYL1 MAFF MAFG MAFK MAX MAZ MBD4 MCRS1 MECOM MED26 MEF2A MEIS2 MEN1 MIXL1 MLLT3 MNT MTA2 MTF2 MXI1 MYB MYCN MYF5 MYOD1 MYOG NCBP1 NCOA1 NCOR1 NCOR2 NELFA NELFCD NELFE NEUROG2 NFATC3 NFE2 NFIA NFIC NFIL3 NFKB1 NFKB2 NFYB NKRF NKX2-5 NKX3-1 NR2F1 NR2F2 NR2F6 NR3C1 NR4A1 NRF1 NRIP1 ONECUT1 ONECUT2 PATZ1 PAX5 PBX1 PBX2 PBX3 PDX1 PHF8 PITX3 PKNOX1 POLR2A POU5F1 PPARG RAD21 RARA RBBP4 RBFOX2 RCOR1 RELA RELB RERE REST RREB1 RUNX1 RUNX1T1 RUNX3 RUVBL2 RXRA RXRG SETDB1 SFPQ SIN3A SIX1 SMAD1 SMAD3 SMAD4 SMARCA4 SMARCC1 SMC1A SMC3 SNAI1 SOX13 SOX2 SOX4 SOX5 SOX6 SP1 SP4 SPI1 SRF SRSF1 STAG1 STAG2 STAT1 STAT2 STAT3 STAT5A SUPT5H TAL1 TBL1XR1 TBP TCF12 TCF3 TEAD1 TEAD2 TEAD3 TEAD4 TET2 TFAP2A TFDP2 THAP11 THRB TLE3 TOP1 TP63 TRIM22 TRIM24 TRIM28 TRPS1 TRRAP U2AF1 USF1 VDR VEZF1 WDR5 WT1 XRCC5 YY1 YY1AP1 YY2 ZBED4 ZBTB1 ZBTB25 ZBTB33 ZBTB42 ZBTB48 ZBTB7A ZEB1 ZFHX2 ZFX ZGPAT ZIM3 ZMIZ1 ZNF121 ZNF143 ZNF146 ZNF219 ZNF316 ZNF343 ZNF362 ZNF384 ZNF407 ZNF414 ZNF430 ZNF441 ZNF501 ZNF510 ZNF534 ZNF556 ZNF574 ZNF580 ZNF592 ZNF605 ZNF609 ZNF614 ZNF652 ZNF70 ZNF75A ZNF770 ZNF792 ZSCAN30 ZSCAN31

Column: Table_1.xls-FOS-TFs-Transcription_factor
Genes (124): ARID2 ARID4B ARNT ATF1 BHLHE40 BRD1 BRD4 BRD9 CBFB CDK7 CDK9 CREB1 CREM CTCF DNMT3A E2F1 E2F4 E4F1 EBF1 EGR1 EGR3 ELF1 EP300 ERG ETS1 FIP1L1 FLI1 FOXP2 GABPA GABPB1 GLIS1 GLIS3 HDAC1 HNRNPLL HOXA7 HOXB13 INO80 IRF9 KAT7 KDM2B KDM4A KLF1 KLF9 KMT2A KMT2B KMT2C KMT2D MAFB MAFF MAFK MAX MAZ MBD4 MCRS1 MED1 MEF2B MZF1 NCAPH2 NFKB1 NFXL1 NKRF NRF1 OVOL1 PAX5 PBX3 PITX3 POLR2A PRPF4 RBBP4 RBPJ RUNX1 RUNX1T1 RUNX2 RUVBL2 RXRA SIN3A SMARCA4 SMARCC1 SMC3 SPI1 SRF SRSF1 SS18 STAG1 STAT3 SUZ12 TBP TBXT TCF12 TCF3 TCF7L1 TEAD4 TFAP2A TFAP2B TFAP2C TP63 TRIM24 TRIM28 USF1 VEZF1 WT1 XRN2 ZBED2 ZBTB11 ZBTB17 ZBTB33 ZBTB42 ZBTB48 ZBTB7A ZEB1 ZIC2 ZIC5 ZNF148 ZNF263 ZNF281 ZNF316 ZNF318 ZNF341 ZNF350 ZNF407 ZNF547 ZNF600 ZNF629 ZNF692

Column: Table_1.xls-GFAP-TFs-Transcription_factor
Genes (244): AR ARID1A ARID2 ASXL1 ATF1 ATF3 ATRX BCL11A BCL3 BRD1 BRD2 BRD9 CDKN1B CEBPA CEBPB CEBPD CREBBP CRX CTCF CTCFL CUX1 DAXX DEAF1 DNMT3A DPF2 DRAP1 E2F1 E2F4 EBF1 EGLN2 EGR1 EGR2 EGR3 ELF3 EOMES EP300 ERG ESR1 ESRRA ETV1 FGFR1 FLI1 FOS FOSL1 FOSL2 FOXA1 FOXA2 FOXL2 FOXP1 GABPA GABPB1 GATA1 GATA2 GATA3 GATA4 GATA6 GATAD1 GATAD2B GLIS1 GLIS2 GLIS3 GTF2I HAND2 HCFC1 HDAC1 HES2 HIF1A HNF4A HNRNPH1 HOXA4 HOXA9 HOXB13 HOXC9 IFNA1 JUN JUNB JUND KAT5 KDM1A KDM2B KLF1 KMT2A KMT2B KMT2D LCOR LMNB1 MAFF MAFG MAFK MAML1 MAX MAZ MBD2 MBD3 MBD4 MECOM MED1 MEF2A MEF2B MEF2D MEN1 MGA MTA2 MXI1 MYB MYBL2 MYCN MYOD1 NCOA2 NELFE NFATC3 NFE2L2 NFIA NFIC NFKB1 NIPBL NKX3-1 NR2C1 NR2C2 NR2F1 NR2F2 NR2F6 NR3C1 NR5A2 NRF1 NRL OLIG2 OTX2 PBX2 PBX3 PGR PHF8 PHOX2B PKNOX1 POLR2A POU3F1 POU5F1 PPARG PSIP1 RAD21 RBBP4 RBFOX2 RBM22 RBPJ RCOR1 REL RELA REST RFX1 RFX5 RORB RUNX1 RUNX1T1 RUVBL2 RXRA RXRB SETD1A SIX5 SMAD3 SMARCA2 SMARCA4 SMARCB1 SMARCC1 SMARCC2 SMC1A SMC3 SND1 SOX4 SP1 SP2 SP4 SPI1 SREBF2 SRF SRSF3 SS18 STAG1 STAG2 STAT3 SUPT6H TAL1 TBXT TCF12 TCF3 TCF7L2 TEAD1 TEAD3 TEAD4 TFAP2A TFAP2B TFAP2C TFAP4 TLE3 TOP1 TP53 TP63 TRIM22 TRIM24 TRPS1 U2AF1 USF1 USF2 WDR5 WWTR1 XRCC5 XRN2 YAP1 YY1 YY1AP1 ZBTB17 ZBTB33 ZBTB42 ZBTB48 ZBTB7A ZEB1 ZFX ZIC2 ZMYM2 ZMYM3 ZMYND8 ZNF121 ZNF143 ZNF18 ZNF219 ZNF24 ZNF257 ZNF284 ZNF316 ZNF341 ZNF384 ZNF430 ZNF441 ZNF467 ZNF519 ZNF572 ZNF574 ZNF592 ZNF596 ZNF600 ZNF629 ZNF687 ZNF711 ZNF770 ZNF92

Column: Table_1.xls-MLEC-TFs-Transcription_factor
Genes (247): AFF1 AHR ARID1A ARID2 ARID4B ARNT ASXL1 ASXL3 ATF1 BAP1 BCL11B BCL6 BCLAF1 BHLHE40 BMI1 BPTF BRD1 BRD2 BRD3 BRD4 BRD9 CBFA2T3 CDK6 CDK7 CDK9 CEBPA CHD4 CHRM2 CREBBP CTBP2 CTCF DRAP1 E2F1 E2F2 E2F4 E2F6 E2F8 E4F1 EBF1 EGR1 EGR2 EGR3 ELF1 ELF2 ELF3 ELF4 ELK1 ELK3 ELK4 EP300 ERF ERG ESR1 ETS1 ETV1 ETV4 ETV5 ETV6 FGFR1 FIP1L1 FLI1 FOS FOXA1 FOXP1 FOXP2 GABPA GABPB1 GATA6 GATAD1 GLIS1 GLIS3 GMEB2 GRHL2 GRHL3 GTF2F1 GTF2I GTF3C2 HAND2 HDAC1 HDAC3 HIF1A HIF3A HMBOX1 HMGXB3 HMGXB4 HOXA4 HOXA5 IKZF1 INO80 INTS11 INTS13 IRF1 IRF3 JMJD1C KAT2A KAT5 KAT8 KDM5A KLF1 KLF11 KLF13 KLF15 KLF4 KLF5 KLF9 KMT2A KMT2B KMT2C KMT2D L3MBTL4 LDB1 LIN9 LMO2 MAX MAZ MBD2 MBD4 MCRS1 MECOM MED1 MED12 MED26 MEF2B MEN1 MGA MNT MRE11 MRTFA MTA2 MYB MYC MYCN MYF5 MYOD1 NCBP1 NCOR1 NCOR2 NELFA NELFCD NELFE NEUROG2 NFATC3 NFKB1 NFYA NFYB NFYC NIPBL NKRF NONO NOTCH1 NRF1 NRL OGT OLIG2 PAX5 PCBP2 PDX1 PHF8 PHOX2B PKNOX1 PLAG1 POLR2A PRDM1 RBM22 RBM39 RBPJ RCOR1 RELA REPIN1 RFX1 RFX3 RFX5 RUNX1 RXRA SFPQ SIN3A SMAD1 SMAD3 SMARCA4 SMARCC1 SMC3 SP1 SP2 SPI1 SREBF1 SREBF2 SRF SRSF1 SRSF3 STAG1 STAT1 STAT3 STAT5B SUPT5H TAL1 TARDBP TBP TBX2 TBXT TCF12 TCF21 TCF3 TEAD4 TFAP2A TFAP2B TFAP4 TFDP1 THAP1 THAP11 THAP9 TRIM24 TRRAP USF1 USF2 VDR VEZF1 WDR5 XRCC5 XRN2 YY1 ZBTB1 ZBTB11 ZBTB20 ZBTB48 ZBTB6 ZBTB7A ZEB1 ZFY ZIC2 ZMYM3 ZNF143 ZNF148 ZNF18 ZNF224 ZNF343 ZNF407 ZNF467 ZNF547 ZNF574 ZNF592 ZNF597 ZNF629 ZNF639 ZNF687 ZNF740 ZNF750 ZNF92
